Paper: PMC8087442
Gene lists read by software from the paper's tables and supplementary files (Rummagene). Names were converted to human gene symbols, whatever the organism studied; row order is not kept.

Column: elife-64694-supp1.xlsx-Sheet1-Gene_symbol
Caption: > 0.5 (Arnatkeviciute et al., 2019; Hawrylycz et al., 2012; Markello et al., 2020; **Supplementary file 1**)  Significant gene lists correlated with patterns of manifold eccentricity changes across age.Gene symbols with name and t-statistic as well as false discovery rate-corrected p-value are reported in the Supplementary File (Supplementary_File1.xlsx)
Genes (343): AQP9, DKK1, SLC16A7, S100A10, LGALS1, COCH, ABTB1, TMEM176A, TUBGCP5, CDS1, DQX1, ANKH, ITPR1, TSPAN5, KCNS1, MYH7B, GSTM2, TTR, TDRD1, MYO15A, PCP4L1, IGFBP2, GPR137C, ESRRG, FBLN2, CPNE9, CTSO, KLHL13, KCNN3, EFNA5, PALLD, NIPAL2, DNAJC12, CRTAC1, EIF4E1B, RCAN2, LUZP1, GABRD, TMEM120A, EIF5A2, FMN1, IMPACT, LOXL1, NIF3L1, RELL2, LAG3, CCDC85A, DPP8, KBTBD6, CCNI, SLC39A14, FBXO9, SHROOM3, UCHL3, PTGS1, SCAPER, MT1F, UBE2QL1, RHOC, GNG10, NKAIN3, FREM3, SLC17A6, NKAIN4, SHD, OSTF1, SULT1C4, MINK1, TPBG, PRSS16, STARD5, OPHN1, SLC29A1, FNDC5, SLC25A12, ANKRD50, NECAB3, CPLX1, TLCD5, LYPD5, KLHL8, RAB3C, LRRC38, ATP4A, ASB13, NGB, PLXDC1, TRIM37, WDR1, PLEKHM2, FBXO33, PDIA5, ICA1, SEMA7A, POLR2L, KCNAB3, DRC11, EDNRB, PDE10A, CMYA5, SPHKAP, FABP6, BHMT2, RHOBTB2, CFAP251, ROBO1, KNG1, IRS1, CADPS2, FBLN7, SYTL2, SPTSSB, SORL1, GLCCI1, PELI3, GLUD2, SYCP2, HTR1E, POU6F2, ALDH1A3, NEFH, EPHX1, GPD2, ARL4C, SCN1A, GLS2, OSBPL6, DCN, SKAP1, RTKN2, KCNH7, TPK1, INTU, IFFO1, MGP, IL33, APOC1, MET, TFEC, RILP, NOPCHAP1, HAPLN4, TIMP3, LRRC36, KCNA5, KCNE4, MOGAT1, CPE, CCDC8, CTNNAL1, SCN1B, SMARCD3, LYPLAL1, MR1, ACAN, BAIAP2L2, SLC22A9, SPAG4, SLCO4A1, E2F5, ECHDC3, DDAH2, CHST9, INSYN2A, ZBTB16, ST3GAL6, LIX1, MAT2B, DMKN, RET, HTR2C, GABRB2, PREX2, PGRMC1, RSPO4, SIX4, SLIT3, NUPR1, RRAGB, OR2L8, EPCAM, SCRT1, RRP7A, LRRN1, NT5M, TNNC2, CD63, CPNE6, SRPK1, BTN3A2, PON3, HES4, NCK2, CASQ1, FAM20A, MAP3K13, STAMBPL1, MUCL1, FES, CPNE3, DIRAS3, HR, LRCH2, ZNF385B, ENTPD4, MAFB, CABP1, TNNT2, BTBD8, COX7A1, CHRNA3, KIF2C, MACROD2, DNAJA4, ANKRD6, SLA, PPL, PVALB, PYGL, PGAP1, SETBP1, KLF9, RGS7, DNAH14, ST8SIA1, ANKRD34C, ADPRHL1, STEAP2, RNF150, STXBP5L, SLC24A2, CHID1, LGI2, RYR3, CHGA, MILR1, PRDM2, SERTAD4, GNG4, PARD3B, FSTL1, FZD1, STS, VAV1, WDFY4, KCNJ11, NTSR2, SOHLH1, CADM1, SULF2, RPP25, FGF18, SCN8A, ZNF385D, RXFP1, ESYT1, ENO2, GNAS, PPARGC1A, PEA15, GTF2F2, POSTN, GABRA1, CHRNA2, SMPX, DLG5, FAM43A, HIVEP2, PDLIM5, RHBDL3, PHLDA2, PTH2R, EPN3, STRBP, CDC42EP3, COL5A1, P2RY1, FGF9, CACNB4, SYT12, RARB, ADCYAP1R1, PRKCD, ECM1, GPR161, KCNA2, PTPRA, MAGI3, PNMT, RIMKLA, ZMAT1, TMEM132E, STAC2, RAD54B, ASB2, STX19, PKIA, KCTD10, SH3BGRL3, SLC16A2, N4BP2L1, DAPL1, CREM, GLUD1, ASPNAT, CITED2, ARL9, SESN3, PTPN4, UCHL5, CAMK2G, STK17A, C17orf75, GLRX, ANK1, FLRT3, SLC25A5, FGD4, CMPK1, NAPEPLD, FNBP1L, PTPN3, MADCAM1, TSHZ1, DTWD1, GSDMB, HCN1, FNDC4, LYPD1, FAM117A, THEMIS, CFD, ENKUR, RADX, CHAF1A, EXTL2, PHYH, PREP, SIRT4, RSPO3, DERL1, MKX, IL17RD
